Paper: PMC6676660
Source: Rummagene, which extracts columns of genes from supplementary tables. Genes are given as human symbols even where the study used another organism, and not in the table's order.

Column: ol-18-03-2464.nxml--Hub_gene
Caption: P=0.0179; Fig. 5B; and log rank, P=0.0379; Fig. 5C, respectively. Furthermore, as presented in **Table VI**  Results of mutual exclusivity and co-occurrence analysis by cBioPortalLATS2POLQCDKN1APIK3R3ESR1BCL2L1
Genes (13): LATS2, MAPK1, EIF4E, PHLPP1, CDKN1A, AURKA, ESR1, PIK3R3, MDM2, POLQ, CDKN2A, RHOQ, BCL2L1

Column: ol-18-03-2464.nxml--Gene_A
Genes (5): POLQ, AURKA, MDM2, ESR1, PHLPP1

Column: ol-18-03-2464.nxml--Gene_B
Genes (6): PIK3R3, LATS2, POLQ, CDKN1A, ESR1, BCL2L1
